Gene lists read by software from the paper's tables and supplementary files (Rummagene). Names were converted to human gene symbols, whatever the organism studied; row order is not kept.

Genes (6): BCAT1, CDK6, CKS1B, DLGAP5, BHLHE41, CKS2
Column: oncotarget-06-9220-s001.pdf-0-Unnamed_0
Caption: database. Of 14 candidate transcripts, only downregulation of EMP2 significantly predicts inferior overall survival (**Supplementary Table S1**)

Genes (9): FGF7, TGFBI, PDGFC, SPOCK1, PIM1, LAMA5, S100A6, SERPINF1, EMP2
Column: oncotarget-06-9220-s001.pdf-2-Gene_symbol
Caption: database. Of 14 candidate transcripts, only downregulation of EMP2 significantly predicts inferior overall survival (**Supplementary Table S1**)

Paper: PMC4496213
